Source: Rummagene, which extracts columns of genes from supplementary tables. Genes are given as human symbols even where the study used another organism, and not in the table's order.

Genes (149): ABCA1, ABCA2, ABCA8, ABRAXAS1, AMMECR1L, APC2, ARFGEF2, ARVCF, ASPM, ATP7A, B3GALT5, BYSL, CADPS2, CASZ1, CCAR2, CCNDBP1, CCNE1, CEBPZ, CELSR1, CELSR2, CEP152, CEP290, CFAP65, CLIP2, CYP4A11, CYP4A22, DENND4C, DEPDC5, DHX8, DIP2B, DLG5, DLGAP2, DNAH10, DPYSL5, DUX4, EIF3A, EPHB2, EPHB3, F13A1, FAT1, FAT3, FBLN1, FBXL19, FGD6, GEMIN5, GOLGA6L1, GOLGB1, GPATCH1, GRIA3, GSAP, HGSNAT, HMCN2, HYDIN, IFT122, IGFLR1, IRAG1, ITGA8, KIAA0319, KIAA2012, KIF14, KIF1B, KIF21B, KNDC1, LAMC2, LAP3, LRP1, LRRFIP1, LTBP1, MAN2B2, MAP4K4, MED17, MED21, MEGF8, MICAL2, MMS22L, MROH2A, MTDH, MUC4, MUC6, MYO7B, N4BP1, NAV2, NAV3, NCKAP1L, NEMF, NES, NF1, NME8, NOL10, NR3C1, NR4A1, NTF4, NTRK1, NXF1, NXF3, PCDH9, PCDHA3, PCDHB4, PCNT, PHLDB3, PIGN, PIK3C3, PLXNA3, PLXNB1, PLXNC1, POP1, POPDC3, PPP6R2, PRDM2, PRKD1, PTGES3, PTPDC1, PTPN21, RALGAPB, RBMX2, RGS13, RIF1, ROCK2, RRS1, RSPO1, RUNDC3B, SDK2, SENP2, SERPINE2, SH2B2, SMYD4, SNX16, SORL1, SPR, SPTBN4, SYNE2, TDRD5, TDRD6, TEFM, TENM1, TMC6, TMEM67, TTC14, TTK, TTN, TUT7, UBR4, UTRN, VWA8, WDR45, XDH, ZC3H13, ZFHX3, ZNF384
Column: 12885_2020_6616_MOESM1_ESM.xlsx-Commonly_Mutated_Genes-Commonly_Mutated_Genes
Caption: and high-quality mutations predicted to cause significant functional disruptions based on amino acid conservation (**Table S1**)  Additional file 1. Somatic mutations identified in Lrig1-Cre/+;Apcfl/+ colonic adenomas

Paper: PMC7023705
